Source: Rummagene, which extracts columns of genes from supplementary tables. Genes are given as human symbols even where the study used another organism, and not in the table's order.

Genes (621): AADAT, ABLIM1, ABLIM3, ACAA2, ACADL, ACADS, ACER1, ACOT1, ACOT7, ACOT8, ADGRE1, ADH4, ADRM1, AGER, AGPS, AIM2, AK2, ALDH3A2, ALG12, ALOX12, ANKRD23, ANXA13, APOC1, APOC4, APOE, AREG, ARHGAP19, ARL16, ARL6, ARMC9, ARMCX3, ARR3, ASAH1, ASB3, ASCC2, ASCL3, ASL, ASNS, ASPH, ASZ1, ATF4, ATG12, ATG9B, ATL1, ATP5PO, AVPI1, BACE2, BAG2, BANF1, BAX, BEX2, BGN, BHLHA15, BIN1, BIRC5, BMAL1, BOLA1, BSPRY, BTBD3, BZW1, C9, CALCR, CALR, CANT1, CAPG, CAPRIN1, CAPZB, CBR1, CBR3, CCDC102A, CCDC47, CCDC59, CD177, CD79B, CD81, CDC6, CDK20, CDT1, CDX4, CEBPB, CES1, CFAP251, CHCHD5, CHST3, CKB, CKLF, CLEC11A, CLEC2D, CLEC5A, CLINT1, CLK2, CLOCK, CMTM7, CNOT2, COL18A1, COPS6, COPS7A, COQ5, COX17, CPSF4, CRACR2A, CRACR2B, CRAT, CRCP, CRELD2, CRK, CRTAP, CRYBA1, CSNK1D, CSNK2A2, CSPG5, CSRP1, CST11, CTNNB1, CUTC, CXCR5, CYGB, CYP26A1, DAB1, DAD1, DBI, DCTN2, DDC, DDX4, DDX47, DDX5, DENND2B, DENR, DERL3, DHRS9, DKK4, DKKL1, DLGAP2, DNAJB6, DNAJC10, DUSP4, DYNLL2, DYNLT2B, DYNLT4, DYRK3, ECH1, EDIL3, EFCAB3, EHHADH, EIF2S2, EIF5, ELOB, EMD, ENG, ENO3, ENOX1, ENTPD5, EPHX1, ERAL1, ERLIN2, ETFB, ETFRF1, EXOSC10, FABP9, FAM162A, FAM170A, FAM3D, FBP1, FBXO40, FCHO1, FERMT3, FLYWCH2, FOXD3, FOXRED1, FUNDC1, FZR1, GABRB3, GABRG2, GALE, GALT, GATD1, GDAP1, GDF15, GDF2, GDI2, GEMIN6, GFRA4, GGPS1, GINS4, GJA10, GJE1, GLTPD2, GNA15, GNAS, GOLGA7, GOLPH3, GPBP1L1, GPR108, GPR37L1, GPR50, GPS1, GRAMD2A, GRIA1, GSK3A, GSPT2, GSTA3, GSTM1, GSTM2, GSTM3, GSTM4, GSTM5, GSTP1, GSTT2, GTF2E2, GTF2IRD1, GTPBP4, GUCA1A, GUK1, HADHB, HAT1, HCLS1, HCN1, HDGFL3, HDHD2, HDHD3, HDLBP, HIF1AN, HIVEP2, HJV, HLCS, HMGCL, HNRNPH1, HNRNPH2, HNRNPK, HOXA5, HOXD4, HPRT1, HS1BP3, HSD11B1, HSD17B4, HSD17B6, HSPB6, HYAL1, IARS2, IER3IP1, IFITM3, IFNGR1, IFT27, IFT88, IGFBP4, IL10RA, ING4, INO80C, INTS6, IQCF3, IRF1, IRF5, IRF6, ITGB3BP, ITIH1, JADE1, KCNH2, KCNQ2, KCP, KHDRBS1, KIF12, KIF2A, KLF7, KLHDC4, KLHL1, KLHL24, KLK1, KRT18, KRT34, KRT5, L1CAM, LAMP2, LCE1F, LCMT1, LGALS9, LGTN, LIAS, LIX1, LMAN1L, LRRC34, LRRTM2, LSM10, LSM12, LUZP1, LY6D, LYZ, MAD1L1, MAGED1, MAK16, MAN1A2, MBD2, MBTPS1, MCM2, MCTS1, MDK, MED10, MED16, MED29, METRN, METTL9, MFAP2, MFN1, MGLL, MIEF1, MMP7, MOB4, MOBP, MORF4L2, MORN2, MPV17, MRPL1, MRPL14, MRPL20, MRPL47, MRPL49, MRPL51, MRPS18B, MRPS31, MSN, MTCH2, MTERF2, MUC4, MYEF2, MYH8, MYO15A, NAA35, NACA, NAMPT, NANS, NAP1L1, NARS1, NDN, NDUFA5, NDUFB11, NELFE, NEMF, NES, NFE2L2, NFS1, NIP7, NIT1, NME7, NR4A3, NSMCE2, NT5C2, NUDT12, NUMBL, NUP37, NUPR1, NXT1, OAT, ODF4, OLFM4, OLFML3, ORC2, P2RX6, PACSIN2, PACSIN3, PANK3, PAQR7, PBX1, PCDH7, PCDHB3, PDE3A, PDIA5, PEF1, PELO, PEX5L, PFDN2, PFKP, PGM1, PHEX, PHF1, PHF5A, PHF6, PHF7, PHLDA3, PIDD1, PIP4K2B, PIP4P2, PIP5K1B, PITPNC1, PKIG, PLA1A, PLA2G15, PLEC, PLEKHA4, PLG, PLIN2, PLSCR1, PMM2, PNPLA8, PNPO, POLA2, POLI, POLK, POLR1H, POMGNT1, POMP, POU2F2, PPARA, PPCS, PPIL3, PPM1B, PPM1M, PPP1CB, PPP1R14D, PPP2CA, PPP4R3A, PPT1, PRAP1, PRDX2, PRIM2, PRKCA, PRLHR, PRPSAP2, PSAT1, PSIP1, PSMB4, PSMB6, PSMD11, PSMD12, PSMD5, PSMD7, PSME2, PSPH, PTGR3, PTH2R, PTP4A2, PTPRM, PTPRR, PTS, PTX3, PXMP4, PXN, RAB24, RAB5B, RAB9A, RABL3, RAD1, RAD23B, RAD51D, RAD54L2, RARS1, RASGRF1, RASSF5, RB1CC1, RBKS, RBM18, RBM42, RBMS1, RBP1, RBPMS2, RCL1, RFC4, RFFL, RIC3, RIDA, RIPK3, RLN1, RMND5B, RND3, RNF128, RNF135, RNF138, RNF167, ROR1, RPGRIP1, RPIA, RPL38, RPRD2, RRS1, SASS6, SCD, SCD5, SCNN1A, SCRN1, SEC61G, SENP3, SEPHS2, SERF1A, SETD5, SEZ6L2, SF3A2, SFRP1, SIX4, SLAMF9, SLC12A3, SLC15A2, SLC16A13, SLC17A8, SLC22A5, SLC25A11, SLC25A20, SLC25A34, SLC25A41, SLC25A45, SLC51B, SLC6A13, SLC71A2, SLC9A8, SMU1, SNIP1, SNRPD3, SNTG1, SNX2, SNX31, SOAT1, SOX17, SPAG16, SPAG6, SPDEF, SPINK4, SRP54, SRRD, SRSF10, SRSF11, SRSF5, SSH2, SSNA1, SSR3, ST13, STK40, STYXL1, SULT1A1, SUMO1, SURF6, SYNJ2BP, TACC2, TAF11, TANK, TBC1D9, TBP, TBXAS1, TCEAL8, TCF23, TCF3, TCIRG1, TDRKH, TENT2, TGFB2, TGFBR2, THNSL1, THNSL2, THUMPD3, TIMM8B, TLE6, TM9SF3, TMCO6, TMEFF2, TMEM14C, TMEM183A, TMEM214, TMEM47, TMEM50B, TMEM82, TMPRSS5, TMSB10, TMSB4X, TNFRSF13C, TNFSF14, TNS2, TNXB, TPI1, TPM3, TRABD, TRAM2, TRARG1, TRAT1, TRIAP1, TRIM29, TRMT2A, TRPV6, TSEN34, TSN, TTC33, TTC8, TTPAL, TUBA1B, TUBD1, TUBG1, TUFT1, TUSC2, TUT1, TWF2, TXNDC5, TYW1, UBA5, UBD, UBE2D3, UBR7, UCK1, UCK2, UFSP2, URB2, UROS, USP38, USP39, UTP11, VDR, VEGFD, VMP1, VPREB1, VPS26A, VPS26C, VPS50, VWDE, WBP11, WBP4, WDFY3, WDR31, WFS1, XKR7, XPA, YIPF5, YME1L1, ZC3H12A, ZCCHC8, ZFYVE19, ZNG1A, ZRANB2
Column: 41467_2019_13180_MOESM6_ESM.xlsx-3B-TargetID

Genes (1005): ABAT, ABCA13, ABCA3, ABCA5, ABCC5, ABHD12, ABHD16A, ABHD5, ACAD10, ACAP3, ACBD4, ACER1, ACKR3, ACOT13, ACP2, ACRV1, ACSL5, ACSL6, ACSM5, ACSS1, ACVR1C, ACVR2B, ACVRL1, ACYP2, ADARB1, ADCY2, ADCY9, ADD1, ADIPOR1, ADK, ADRA1B, ADSS1, AGAP2, AGAP3, AGO2, AGO3, AGPAT3, AHNAK, AKTIP, ALDH16A1, ALDH1L1, ALDH2, ALDOA, ALDOC, ALKBH4, ALOX5, ALOX5AP, AMBRA1, AMFR, AMN, ANAPC4, ANG, ANK1, ANKK1, ANKMY1, ANKRD13A, ANKS3, ANO10, ANO6, AP1M2, AP2A1, AP2S1, AP3D1, AP4S1, APBB2, APCDD1, APH1B, APPL1, AQP7, ARFRP1, ARG2, ARHGAP29, ARHGEF18, ARHGEF19, ARID3B, ARL6IP5, ARL8A, ARPC1B, ARRDC1, ARSA, ASAH2, ASB5, ASCC2, ASH2L, ASNSD1, ASPNAT, ATF7, ATG2A, ATG7, ATOX1, ATP2A3, ATP6AP1, ATP6V0A1, ATP6V0B, ATP6V0D1, ATP6V1B2, ATP6V1E1, ATP6V1H, ATP9A, ATXN7L2, AUP1, AUTS2, AVEN, AVIL, B3GALNT1, B3GALNT2, BAAT, BACE1, BAD, BAIAP2L2, BAK1, BCL2L10, BCO1, BCOR, BCORL1, BICD2, BLOC1S1, BLTP3B, BMP1, BMP5, BMPR2, BMX, BRD4, BRWD3, BSCL2, BTBD6, BTD, BTNL9, BTRC, C1QTNF12, C5AR2, CACHD1, CACNA1G, CADPS2, CALM3, CAMK2B, CAPN1, CAPN13, CASK, CASZ1, CATSPERD, CC2D1A, CCDC28B, CCDC32, CCDC70, CD109, CD248, CD47, CD55, CD63, CDAN1, CDC14B, CDH4, CDH7, CDIPT, CDKL2, CDYL, CEACAM18, CEBPE, CEBPZ, CEMIP2, CENPB, CERS2, CFB, CGGBP1, CGRRF1, CHAT, CHCHD7, CHFR, CHIC1, CHRDL1, CHRM2, CHRNG, CIAO3, CIB2, CLCN2, CLCN3, CLCN7, CLDN12, CLDN14, CLDN15, CLDND1, CLPTM1, CLSTN1, CLTB, CMTM8, CNIH3, CNIH4, CNNM2, CNOT3, CNOT4, CNPY1, CNPY2, CNTNAP4, COBLL1, COG1, COG2, COL12A1, COL25A1, COMTD1, COP1, CORT, CPA2, CPN1, CPQ, CREM, CROCC, CRTC3, CRYBB3, CTDSPL, CTF1, CTNNAL1, CTNNBIP1, CTSO, CUX1, CX3CL1, CYB561, CYB561D1, CYB5R3, CYFIP2, CYP1A2, CYP27A1, DACT2, DAPP1, DBNDD2, DCAF7, DCBLD1, DCLK1, DCLK3, DCP1B, DCXR, DENND3, DEXI, DGCR2, DGCR6, DHCR24, DHCR7, DHDDS, DHRS7B, DHRS9, DIS3L2, DLAT, DNAAF1, DNAH11, DNAJC4, DOCK1, DOK4, DOLPP1, DPEP1, DPH5, DPP4, DPP9, DR1, DRC3, DSCAM, DST, DTNB, DTX2, DUSP23, DYRK1B, DYSF, E2F3, E2F5, EBPL, ECHDC2, EDF1, EDN2, EFNB2, EGFL8, EGFR, EGLN2, EGLN3, EHBP1, EID3, EIF2AK1, EIF3A, ELF3, ELMO2, ELMO3, ELOVL1, ENOX2, ENTPD2, EPC1, EPM2AIP1, EPN2, ERCC3, ERF, ERGIC3, ERLIN2, ESPN, ESR1, ESRRA, EXOC8, EXT1, EYA2, FAAH, FAF1, FAHD2A, FAM135A, FAM174A, FAM20A, FAM234A, FBLN1, FBP2, FBXO30, FBXO42, FDXR, FES, FGF10, FGF17, FGF6, FGG, FHIP1B, FHIT, FKBP8, FLII, FLRT3, FNTB, FOLR1, FRS3, FSD1, FURIN, FUT4, FYRD1, G3BP2, GABPA, GABRA3, GABRD, GADD45A, GAL3ST1, GALNT10, GATA5, GCNT7, GDPD2, GFRA2, GHR, GIP, GIT2, GJB3, GLB1, GLG1, GMCL1, GMEB2, GNAO1, GNAT3, GNG13, GOLIM4, GOPC, GPA33, GPC4, GPR149, GPR162, GPR22, GPRASP1, GPRIN3, GPX6, GRHPR, GRN, GRTP1, GUF1, GYG1, H3C7, HACL2, HAP1, HCN2, HDAC3, HDAC4, HDLBP, HEBP1, HECTD3, HERC2, HEXA, HEXB, HEXD, HEXIM1, HGSNAT, HIGD2A, HIPK3, HOPX, HOXA13, HPGD, HPS6, HS2ST1, HS3ST1, HSD3B2, HSD3B7, HTR5A, HYCC1, HYI, ID1, ID3, IDS, IFIH1, IFT172, IGF2, IGSF9, IL17A, IL17RB, IL17RC, IL20RB, IL33, IL3RA, IL4R, ILDR1, IMMP2L, INA, ING3, INO80B, INO80C, INPP5A, IPO13, IQGAP1, IRAG2, IRF3, IRGM, IRGQ, ISLR2, ITGB1, ITGB4, ITPR2, ITPR3, ITSN2, IYD, JAK3, JPH2, KAT6B, KCNC3, KCNK2, KCNQ2, KCNU1, KCTD12, KCTD6, KDM4B, KDM5B, KIF13A, KIF27, KIFAP3, KISS1, KLC1, KLHL23, KLHL7, KMT5B, KPNA6, KRABD3, KREMEN1, KRT39, KRT84, L1TD1, L2HGDH, LAMB3, LAPTM4B, LARGE1, LDB3, LDHC, LENG1, LIF, LIMA1, LMAN2L, LMO4, LRBA, LRP10, LRPAP1, LRRC14, LRRC24, LRRC39, LRRK2, LTBP1, LTC4S, LTO1, LXN, LY6G6D, LZTR1, MACO1, MACROD1, MAF1, MAGEE1, MAN1B1, MAN1C1, MAN2B1, MAN2B2, MAOB, MAP1LC3B, MAP2K5, MAP3K6, MAPK13, MAPK4, MAPK7, MAPKAP1, MAPKBP1, MARCKSL1, MARK3, MATK, MBL2, MCCC1, MCL1, MCOLN1, MECP2, MEFV, MELTF, MEP1A, MFAP2, MFN1, MICALL2, MID1, MIF4GD, MKKS, MKNK2, MLLT3, MMP15, MN1, MPND, MPPED1, MPST, MST1R, MTOR, MVB12A, MVP, MYB, MYCBPAP, MYCN, MYL6, MYO15A, MYO1B, MYO3B, MYO9A, MYOCD, MYOD1, MYOM2, NAA60, NAALADL1, NAB1, NACC2, NADSYN1, NAMPT, NAPRT, NBL1, NCEH1, NDRG3, NDUFA1, NDUFA13, NDUFA3, NDUFB10, NDUFB8, NECTIN3, NEK3, NENF, NEO1, NEURL1, NFKB2, NHERF4, NISCH, NMU, NPDC1, NPSR1, NPTN, NR2E1, NRAS, NRBP1, NRXN1, NSMF, NTN4, NUCB1, NUDT14, OAS3, OCM, OCRL, OGFOD1, OGT, OMA1, OPHN1, OPLAH, ORAI1, ORC1, ORC3, OSBP2, OSR2, OVOL2, OXR1, P2RY1, PACS1, PACS2, PAN2, PARD6B, PARP6, PATJ, PCDHA11, PCDHAC2, PCMTD2, PCNX1, PDCD11, PDE4A, PDE6D, PDIK1L, PDXDC1, PDYN, PDZK1IP1, PERP, PEX26, PGAP3, PGAP6, PHACTR4, PHC1, PHF13, PHKA2, PHLDB1, PHLDB2, PI4KB, PIAS3, PICK1, PIGN, PIK3CB, PIK3CG, PIK3R2, PIM1, PIPOX, PJA2, PKD2L2, PKNOX2, PLA2G4C, PLB1, PLCB2, PLCG2, PLCL2, PLD3, PLEKHA3, PLEKHM1, PLPP2, PLPP6, PM20D2, PNPLA6, PNPT1, POF1B, POGLUT3, POLE2, POLE4, POLG, PON2, PON3, PPARG, PPEF2, PPIC, PPL, PPM1L, PPP1R1B, PPP1R9B, PPP2R5D, PPP2R5E, PPP3CA, PPP3R1, PPP5C, PPP6C, PPP6R2, PPP6R3, PRDM9, PREP, PRKD3, PRKG2, PRKRA, PRLR, PRMT2, PRODH, PRODH2, PROS1, PRPF3, PRPF40B, PRPS1, PRRG2, PRSS22, PRSS23, PSCA, PSMD9, PSPN, PTK2B, PTMS, PTPA, PTPRA, PTPRD, PTTG1IP, PYGL, R3HDM1, RAB19, RAB28, RAB33B, RAB3GAP1, RAB3IP, RABAC1, RABGAP1, RABGGTA, RALGPS2, RAP2A, RAPGEF6, RAPGEFL1, RARA, RBBP9, RBM12, RBM15, RCAN1, RDH13, REEP5, RFFL, RFK, RFLNA, RFX1, RFX6, RFXANK, RGS2, RHBG, RHOBTB3, RIC8B, RIPK2, RIT1, RNF10, RNF135, RNF138, RNPEPL1, RNPS1, RPGRIP1, RPRML, RREB1, RRM2B, RTKN, RTN3, RTN4R, RUSC1, S100A1, S100A11, S100A13, S100PBP, SAG, SAMD10, SAMD14, SAMD9L, SCAMP2, SCAMP5, SCP2, SCRN2, SCT, SCUBE3, SEC14L4, SEMA5A, SEMA6B, SENP5, SERF2, SESN1, SF3B1, SFI1, SFTPB, SFXN1, SH2B1, SH3GL2, SH3GLB2, SHF, SHISA2, SHOX2, SHPRH, SIDT2, SIGIRR, SKAP2, SLA, SLC11A2, SLC16A10, SLC16A14, SLC1A1, SLC23A2, SLC25A22, SLC25A38, SLC25A40, SLC26A5, SLC26A6, SLC28A1, SLC2A8, SLC2A9, SLC34A3, SLC35F3, SLC35H1, SLC37A4, SLC39A3, SLC39A4, SLC39A5, SLC41A3, SLC43A2, SLC44A1, SLC4A2, SLC52A1, SLC5A11, SLC5A9, SLC67A1, SLC67A2, SLC6A4, SLC6A6, SLC6A7, SLC6A9, SLC7A2, SLC7A8, SLC7A9, SLC8B1, SLC9A1, SLK, SMAD5, SMARCA2, SMC3, SMCHD1, SMPD1, SMPX, SMURF1, SNAPC3, SNPH, SNTA1, SNX14, SNX21, SNX25, SNX6, SORD, SORT1, SOWAHD, SPAG5, SPATA2, SPATA21, SPATA2L, SPATA3, SPESP1, SPG7, SPHK1, SPINT2, SPIRE1, SPRR2A, SPRY3, SQOR, SRD5A3, SSH3, STAM2, STARD13, STAT3, STAU1, STAU2, STK35, STN1, STON2, STS, SUCNR1, SUN1, SUSD2, SYCN, SYNE1, SYPL2, SYT12, SYT5, TAL1, TAPT1, TAX1BP3, TBC1D2, TBC1D22A, TBC1D5, TBKBP1, TCAF2, TCF4, TCN2, TDRD3, TEAD3, TENT4A, TEP1, TERB1, TERF2IP, TESK1, TEX261, TEX264, TFDP2, TFIP11, TGFBI, TGFBR1, TGS1, THAP7, TIAM2, TLE1, TLE4, TM2D2, TMC6, TMC8, TMCO5A, TMEM102, TMEM117, TMEM125, TMEM127, TMEM132E, TMEM144, TMEM150A, TMEM160, TMEM185B, TMEM192, TMEM38B, TMEM41A, TMEM53, TMEM54, TMEM62, TMEM65, TMEM68, TMEM79, TMEM86B, TMOD4, TMT1B, TMX4, TNC, TNFRSF10B, TNFRSF1B, TNFSF10, TNRC6C, TOR2A, TPCN1, TPGS1, TPI1, TPM1, TPPP, TPRG1L, TPRKB, TRAF6, TRAK1, TRAPPC2L, TREX1, TRIB3, TRIM29, TRIM3, TRIM36, TRIM44, TRIP10, TRMT2B, TRPC4AP, TRPC7, TRPM4, TRPM5, TSC2, TSGA13, TSPAN17, TSPAN2, TSPAN6, TSPAN7, TTC19, TTC36, TUB, TWSG1, TXNDC15, TXNDC9, UAP1L1, UBA1, UBAC1, UBAC2, UBE2E2, UBTD1, UBTD2, UBXN6, UCP1, UGT2A3, ULK2, UNC13B, UNC45A, UPF3A, USE1, USH1C, USP33, USP44, UVRAG, VAMP5, VAT1, VAV1, VCPIP1, VPS16, VPS28, VPS4A, VPS53, VRK3, VWA5A, WDR13, WEE2, WHRN, WIPF1, WIPI1, WNK4, WNT6, WWC1, WWOX, WWP1, WWP2, XBP1, XK, XPNPEP2, XPR1, YIPF1, YIPF6, YWHAB, YWHAH, ZBTB9, ZCRB1, ZDHHC12, ZDHHC24, ZDHHC3, ZDHHC9, ZFAND2B, ZFC3H1, ZFHX2, ZFP69, ZFYVE21, ZFYVE27, ZGPAT, ZMAT4, ZNF219, ZXDC
Column: 41467_2019_13180_MOESM6_ESM.xlsx-3C-TargetID

Genes (1609): AADAT, ABAT, ABCA13, ABCA3, ABCA5, ABCC5, ABHD12, ABHD16A, ABHD5, ABLIM1, ABLIM3, ACAA2, ACAD10, ACADL, ACADS, ACAP3, ACBD4, ACER1, ACKR3, ACOT1, ACOT13, ACOT7, ACOT8, ACP2, ACRV1, ACSL5, ACSL6, ACSM5, ACSS1, ACVR1C, ACVR2B, ACVRL1, ACYP2, ADARB1, ADCY2, ADCY9, ADD1, ADGRE1, ADH4, ADIPOR1, ADK, ADRA1B, ADRM1, ADSS1, AGAP2, AGAP3, AGER, AGO2, AGO3, AGPAT3, AGPS, AHNAK, AIM2, AK2, AKTIP, ALDH16A1, ALDH1L1, ALDH2, ALDH3A2, ALDOA, ALDOC, ALG12, ALKBH4, ALOX12, ALOX5, ALOX5AP, AMBRA1, AMFR, AMN, ANAPC4, ANG, ANK1, ANKK1, ANKMY1, ANKRD13A, ANKRD23, ANKS3, ANO10, ANO6, ANXA13, AP1M2, AP2A1, AP2S1, AP3D1, AP4S1, APBB2, APCDD1, APH1B, APOC1, APOC4, APOE, APPL1, AQP7, AREG, ARFRP1, ARG2, ARHGAP19, ARHGAP29, ARHGEF18, ARHGEF19, ARID3B, ARL16, ARL6, ARL6IP5, ARL8A, ARMC9, ARMCX3, ARPC1B, ARR3, ARRDC1, ARSA, ASAH1, ASAH2, ASB3, ASB5, ASCC2, ASCL3, ASH2L, ASL, ASNS, ASNSD1, ASPH, ASPNAT, ASZ1, ATF4, ATF7, ATG12, ATG2A, ATG7, ATG9B, ATL1, ATOX1, ATP2A3, ATP5PO, ATP6AP1, ATP6V0A1, ATP6V0B, ATP6V0D1, ATP6V1B2, ATP6V1E1, ATP6V1H, ATP9A, ATXN7L2, AUP1, AUTS2, AVEN, AVIL, AVPI1, B3GALNT1, B3GALNT2, BAAT, BACE1, BACE2, BAD, BAG2, BAIAP2L2, BAK1, BANF1, BAX, BCL2L10, BCO1, BCOR, BCORL1, BEX2, BGN, BHLHA15, BICD2, BIN1, BIRC5, BLOC1S1, BLTP3B, BMAL1, BMP1, BMP5, BMPR2, BMX, BOLA1, BRD4, BRWD3, BSCL2, BSPRY, BTBD3, BTBD6, BTD, BTNL9, BTRC, BZW1, C1QTNF12, C5AR2, C9, CACHD1, CACNA1G, CADPS2, CALCR, CALM3, CALR, CAMK2B, CANT1, CAPG, CAPN1, CAPN13, CAPRIN1, CAPZB, CASK, CASZ1, CATSPERD, CBR1, CBR3, CC2D1A, CCDC102A, CCDC28B, CCDC32, CCDC47, CCDC59, CCDC70, CD109, CD177, CD248, CD47, CD55, CD63, CD79B, CD81, CDAN1, CDC14B, CDC6, CDH4, CDH7, CDIPT, CDK20, CDKL2, CDT1, CDX4, CDYL, CEACAM18, CEBPB, CEBPE, CEBPZ, CEMIP2, CENPB, CERS2, CES1, CFAP251, CFB, CGGBP1, CGRRF1, CHAT, CHCHD5, CHCHD7, CHFR, CHIC1, CHRDL1, CHRM2, CHRNG, CHST3, CIAO3, CIB2, CKB, CKLF, CLCN2, CLCN3, CLCN7, CLDN12, CLDN14, CLDN15, CLDND1, CLEC11A, CLEC2D, CLEC5A, CLINT1, CLK2, CLOCK, CLPTM1, CLSTN1, CLTB, CMTM7, CMTM8, CNIH3, CNIH4, CNNM2, CNOT2, CNOT3, CNOT4, CNPY1, CNPY2, CNTNAP4, COBLL1, COG1, COG2, COL12A1, COL18A1, COL25A1, COMTD1, COP1, COPS6, COPS7A, COQ5, CORT, COX17, CPA2, CPN1, CPQ, CPSF4, CRACR2A, CRACR2B, CRAT, CRCP, CRELD2, CREM, CRK, CROCC, CRTAP, CRTC3, CRYBA1, CRYBB3, CSNK1D, CSNK2A2, CSPG5, CSRP1, CST11, CTDSPL, CTF1, CTNNAL1, CTNNB1, CTNNBIP1, CTSO, CUTC, CUX1, CX3CL1, CXCR5, CYB561, CYB561D1, CYB5R3, CYFIP2, CYGB, CYP1A2, CYP26A1, CYP27A1, DAB1, DACT2, DAD1, DAPP1, DBI, DBNDD2, DCAF7, DCBLD1, DCLK1, DCLK3, DCP1B, DCTN2, DCXR, DDC, DDX4, DDX47, DDX5, DENND2B, DENND3, DENR, DERL3, DEXI, DGCR2, DGCR6, DHCR24, DHCR7, DHDDS, DHRS7B, DHRS9, DIS3L2, DKK4, DKKL1, DLAT, DLGAP2, DNAAF1, DNAH11, DNAJB6, DNAJC10, DNAJC4, DOCK1, DOK4, DOLPP1, DPEP1, DPH5, DPP4, DPP9, DR1, DRC3, DSCAM, DST, DTNB, DTX2, DUSP23, DUSP4, DYNLL2, DYNLT2B, DYNLT4, DYRK1B, DYRK3, DYSF, E2F3, E2F5, EBPL, ECH1, ECHDC2, EDF1, EDIL3, EDN2, EFCAB3, EFNB2, EGFL8, EGFR, EGLN2, EGLN3, EHBP1, EHHADH, EID3, EIF2AK1, EIF2S2, EIF3A, EIF5, ELF3, ELMO2, ELMO3, ELOB, ELOVL1, EMD, ENG, ENO3, ENOX1, ENOX2, ENTPD2, ENTPD5, EPC1, EPHX1, EPM2AIP1, EPN2, ERAL1, ERCC3, ERF, ERGIC3, ERLIN2, ESPN, ESR1, ESRRA, ETFB, ETFRF1, EXOC8, EXOSC10, EXT1, EYA2, FAAH, FABP9, FAF1, FAHD2A, FAM135A, FAM162A, FAM170A, FAM174A, FAM20A, FAM234A, FAM3D, FBLN1, FBP1, FBP2, FBXO30, FBXO40, FBXO42, FCHO1, FDXR, FERMT3, FES, FGF10, FGF17, FGF6, FGG, FHIP1B, FHIT, FKBP8, FLII, FLRT3, FLYWCH2, FNTB, FOLR1, FOXD3, FOXRED1, FRS3, FSD1, FUNDC1, FURIN, FUT4, FYRD1, FZR1, G3BP2, GABPA, GABRA3, GABRB3, GABRD, GABRG2, GADD45A, GAL3ST1, GALE, GALNT10, GALT, GATA5, GATD1, GCNT7, GDAP1, GDF15, GDF2, GDI2, GDPD2, GEMIN6, GFRA2, GFRA4, GGPS1, GHR, GINS4, GIP, GIT2, GJA10, GJB3, GJE1, GLB1, GLG1, GLTPD2, GMCL1, GMEB2, GNA15, GNAO1, GNAS, GNAT3, GNG13, GOLGA7, GOLIM4, GOLPH3, GOPC, GPA33, GPBP1L1, GPC4, GPR108, GPR149, GPR162, GPR22, GPR37L1, GPR50, GPRASP1, GPRIN3, GPS1, GPX6, GRAMD2A, GRHPR, GRIA1, GRN, GRTP1, GSK3A, GSPT2, GSTA3, GSTM1, GSTM2, GSTM3, GSTM4, GSTM5, GSTP1, GSTT2, GTF2E2, GTF2IRD1, GTPBP4, GUCA1A, GUF1, GUK1, GYG1, H3C7, HACL2, HADHB, HAP1, HAT1, HCLS1, HCN1, HCN2, HDAC3, HDAC4, HDGFL3, HDHD2, HDHD3, HDLBP, HEBP1, HECTD3, HERC2, HEXA, HEXB, HEXD, HEXIM1, HGSNAT, HIF1AN, HIGD2A, HIPK3, HIVEP2, HJV, HLCS, HMGCL, HNRNPH1, HNRNPH2, HNRNPK, HOPX, HOXA13, HOXA5, HOXD4, HPGD, HPRT1, HPS6, HS1BP3, HS2ST1, HS3ST1, HSD11B1, HSD17B4, HSD17B6, HSD3B2, HSD3B7, HSPB6, HTR5A, HYAL1, HYCC1, HYI, IARS2, ID1, ID3, IDS, IER3IP1, IFIH1, IFITM3, IFNGR1, IFT172, IFT27, IFT88, IGF2, IGFBP4, IGSF9, IL10RA, IL17A, IL17RB, IL17RC, IL20RB, IL33, IL3RA, IL4R, ILDR1, IMMP2L, INA, ING3, ING4, INO80B, INO80C, INPP5A, INTS6, IPO13, IQCF3, IQGAP1, IRAG2, IRF1, IRF3, IRF5, IRF6, IRGM, IRGQ, ISLR2, ITGB1, ITGB3BP, ITGB4, ITIH1, ITPR2, ITPR3, ITSN2, IYD, JADE1, JAK3, JPH2, KAT6B, KCNC3, KCNH2, KCNK2, KCNQ2, KCNU1, KCP, KCTD12, KCTD6, KDM4B, KDM5B, KHDRBS1, KIF12, KIF13A, KIF27, KIF2A, KIFAP3, KISS1, KLC1, KLF7, KLHDC4, KLHL1, KLHL23, KLHL24, KLHL7, KLK1, KMT5B, KPNA6, KRABD3, KREMEN1, KRT18, KRT34, KRT39, KRT5, KRT84, L1CAM, L1TD1, L2HGDH, LAMB3, LAMP2, LAPTM4B, LARGE1, LCE1F, LCMT1, LDB3, LDHC, LENG1, LGALS9, LGTN, LIAS, LIF, LIMA1, LIX1, LMAN1L, LMAN2L, LMO4, LRBA, LRP10, LRPAP1, LRRC14, LRRC24, LRRC34, LRRC39, LRRK2, LRRTM2, LSM10, LSM12, LTBP1, LTC4S, LTO1, LUZP1, LXN, LY6D, LY6G6D, LYZ, LZTR1, MACO1, MACROD1, MAD1L1, MAF1, MAGED1, MAGEE1, MAK16, MAN1A2, MAN1B1, MAN1C1, MAN2B1, MAN2B2, MAOB, MAP1LC3B, MAP2K5, MAP3K6, MAPK13, MAPK4, MAPK7, MAPKAP1, MAPKBP1, MARCKSL1, MARK3, MATK, MBD2, MBL2, MBTPS1, MCCC1, MCL1, MCM2, MCOLN1, MCTS1, MDK, MECP2, MED10, MED16, MED29, MEFV, MELTF, MEP1A, METRN, METTL9, MFAP2, MFN1, MGLL, MICALL2, MID1, MIEF1, MIF4GD, MKKS, MKNK2, MLLT3, MMP15, MMP7, MN1, MOB4, MOBP, MORF4L2, MORN2, MPND, MPPED1, MPST, MPV17, MRPL1, MRPL14, MRPL20, MRPL47, MRPL49, MRPL51, MRPS18B, MRPS31, MSN, MST1R, MTCH2, MTERF2, MTOR, MUC4, MVB12A, MVP, MYB, MYCBPAP, MYCN, MYEF2, MYH8, MYL6, MYO15A, MYO1B, MYO3B, MYO9A, MYOCD, MYOD1, MYOM2, NAA35, NAA60, NAALADL1, NAB1, NACA, NACC2, NADSYN1, NAMPT, NANS, NAP1L1, NAPRT, NARS1, NBL1, NCEH1, NDN, NDRG3, NDUFA1, NDUFA13, NDUFA3, NDUFA5, NDUFB10, NDUFB11, NDUFB8, NECTIN3, NEK3, NELFE, NEMF, NENF, NEO1, NES, NEURL1, NFE2L2, NFKB2, NFS1, NHERF4, NIP7, NISCH, NIT1, NME7, NMU, NPDC1, NPSR1, NPTN, NR2E1, NR4A3, NRAS, NRBP1, NRXN1, NSMCE2, NSMF, NT5C2, NTN4, NUCB1, NUDT12, NUDT14, NUMBL, NUP37, NUPR1, NXT1, OAS3, OAT, OCM, OCRL, ODF4, OGFOD1, OGT, OLFM4, OLFML3, OMA1, OPHN1, OPLAH, ORAI1, ORC1, ORC2, ORC3, OSBP2, OSR2, OVOL2, OXR1, P2RX6, P2RY1, PACS1, PACS2, PACSIN2, PACSIN3, PAN2, PANK3, PAQR7, PARD6B, PARP6, PATJ, PBX1, PCDH7, PCDHA11, PCDHAC2, PCDHB3, PCMTD2, PCNX1, PDCD11, PDE3A, PDE4A, PDE6D, PDIA5, PDIK1L, PDXDC1, PDYN, PDZK1IP1, PEF1, PELO, PERP, PEX26, PEX5L, PFDN2, PFKP, PGAP3, PGAP6, PGM1, PHACTR4, PHC1, PHEX, PHF1, PHF13, PHF5A, PHF6, PHF7, PHKA2, PHLDA3, PHLDB1, PHLDB2, PI4KB, PIAS3, PICK1, PIDD1, PIGN, PIK3CB, PIK3CG, PIK3R2, PIM1, PIP4K2B, PIP4P2, PIP5K1B, PIPOX, PITPNC1, PJA2, PKD2L2, PKIG, PKNOX2, PLA1A, PLA2G15, PLA2G4C, PLB1, PLCB2, PLCG2, PLCL2, PLD3, PLEC, PLEKHA3, PLEKHA4, PLEKHM1, PLG, PLIN2, PLPP2, PLPP6, PLSCR1, PM20D2, PMM2, PNPLA6, PNPLA8, PNPO, PNPT1, POF1B, POGLUT3, POLA2, POLE2, POLE4, POLG, POLI, POLK, POLR1H, POMGNT1, POMP, PON2, PON3, POU2F2, PPARA, PPARG, PPCS, PPEF2, PPIC, PPIL3, PPL, PPM1B, PPM1L, PPM1M, PPP1CB, PPP1R14D, PPP1R1B, PPP1R9B, PPP2CA, PPP2R5D, PPP2R5E, PPP3CA, PPP3R1, PPP4R3A, PPP5C, PPP6C, PPP6R2, PPP6R3, PPT1, PRAP1, PRDM9, PRDX2, PREP, PRIM2, PRKCA, PRKD3, PRKG2, PRKRA, PRLHR, PRLR, PRMT2, PRODH, PRODH2, PROS1, PRPF3, PRPF40B, PRPS1, PRPSAP2, PRRG2, PRSS22, PRSS23, PSAT1, PSCA, PSIP1, PSMB4, PSMB6, PSMD11, PSMD12, PSMD5, PSMD7, PSMD9, PSME2, PSPH, PSPN, PTGR3, PTH2R, PTK2B, PTMS, PTP4A2, PTPA, PTPRA, PTPRD, PTPRM, PTPRR, PTS, PTTG1IP, PTX3, PXMP4, PXN, PYGL, R3HDM1, RAB19, RAB24, RAB28, RAB33B, RAB3GAP1, RAB3IP, RAB5B, RAB9A, RABAC1, RABGAP1, RABGGTA, RABL3, RAD1, RAD23B, RAD51D, RAD54L2, RALGPS2, RAP2A, RAPGEF6, RAPGEFL1, RARA, RARS1, RASGRF1, RASSF5, RB1CC1, RBBP9, RBKS, RBM12, RBM15, RBM18, RBM42, RBMS1, RBP1, RBPMS2, RCAN1, RCL1, RDH13, REEP5, RFC4, RFFL, RFK, RFLNA, RFX1, RFX6, RFXANK, RGS2, RHBG, RHOBTB3, RIC3, RIC8B, RIDA, RIPK2, RIPK3, RIT1, RLN1, RMND5B, RND3, RNF10, RNF128, RNF135, RNF138, RNF167, RNPEPL1, RNPS1, ROR1, RPGRIP1, RPIA, RPL38, RPRD2, RPRML, RREB1, RRM2B, RRS1, RTKN, RTN3, RTN4R, RUSC1, S100A1, S100A11, S100A13, S100PBP, SAG, SAMD10, SAMD14, SAMD9L, SASS6, SCAMP2, SCAMP5, SCD, SCD5, SCNN1A, SCP2, SCRN1, SCRN2, SCT, SCUBE3, SEC14L4, SEC61G, SEMA5A, SEMA6B, SENP3, SENP5, SEPHS2, SERF1A, SERF2, SESN1, SETD5, SEZ6L2, SF3A2, SF3B1, SFI1, SFRP1, SFTPB, SFXN1, SH2B1, SH3GL2, SH3GLB2, SHF, SHISA2, SHOX2, SHPRH, SIDT2, SIGIRR, SIX4, SKAP2, SLA, SLAMF9, SLC11A2, SLC12A3, SLC15A2, SLC16A10, SLC16A13, SLC16A14, SLC17A8, SLC1A1, SLC22A5, SLC23A2, SLC25A11, SLC25A20, SLC25A22, SLC25A34, SLC25A38, SLC25A40, SLC25A41, SLC25A45, SLC26A5, SLC26A6, SLC28A1, SLC2A8, SLC2A9, SLC34A3, SLC35F3, SLC35H1, SLC37A4, SLC39A3, SLC39A4, SLC39A5, SLC41A3, SLC43A2, SLC44A1, SLC4A2, SLC51B, SLC52A1, SLC5A11, SLC5A9, SLC67A1, SLC67A2, SLC6A13, SLC6A4, SLC6A6, SLC6A7, SLC6A9, SLC71A2, SLC7A2, SLC7A8, SLC7A9, SLC8B1, SLC9A1, SLC9A8, SLK, SMAD5, SMARCA2, SMC3, SMCHD1, SMPD1, SMPX, SMU1, SMURF1, SNAPC3, SNIP1, SNPH, SNRPD3, SNTA1, SNTG1, SNX14, SNX2, SNX21, SNX25, SNX31, SNX6, SOAT1, SORD, SORT1, SOWAHD, SOX17, SPAG16, SPAG5, SPAG6, SPATA2, SPATA21, SPATA2L, SPATA3, SPDEF, SPESP1, SPG7, SPHK1, SPINK4, SPINT2, SPIRE1, SPRR2A, SPRY3, SQOR, SRD5A3, SRP54, SRRD, SRSF10, SRSF11, SRSF5, SSH2, SSH3, SSNA1, SSR3, ST13, STAM2, STARD13, STAT3, STAU1, STAU2, STK35, STK40, STN1, STON2, STS, STYXL1, SUCNR1, SULT1A1, SUMO1, SUN1, SURF6, SUSD2, SYCN, SYNE1, SYNJ2BP, SYPL2, SYT12, SYT5, TACC2, TAF11, TAL1, TANK, TAPT1, TAX1BP3, TBC1D2, TBC1D22A, TBC1D5, TBC1D9, TBKBP1, TBP, TBXAS1, TCAF2, TCEAL8, TCF23, TCF3, TCF4, TCIRG1, TCN2, TDRD3, TDRKH, TEAD3, TENT2, TENT4A, TEP1, TERB1, TERF2IP, TESK1, TEX261, TEX264, TFDP2, TFIP11, TGFB2, TGFBI, TGFBR1, TGFBR2, TGS1, THAP7, THNSL1, THNSL2, THUMPD3, TIAM2, TIMM8B, TLE1, TLE4, TLE6, TM2D2, TM9SF3, TMC6, TMC8, TMCO5A, TMCO6, TMEFF2, TMEM102, TMEM117, TMEM125, TMEM127, TMEM132E, TMEM144, TMEM14C, TMEM150A, TMEM160, TMEM183A, TMEM185B, TMEM192, TMEM214, TMEM38B, TMEM41A, TMEM47, TMEM50B, TMEM53, TMEM54, TMEM62, TMEM65, TMEM68, TMEM79, TMEM82, TMEM86B, TMOD4, TMPRSS5, TMSB10, TMSB4X, TMT1B, TMX4, TNC, TNFRSF10B, TNFRSF13C, TNFRSF1B, TNFSF10, TNFSF14, TNRC6C, TNS2, TNXB, TOR2A, TPCN1, TPGS1, TPI1, TPM1, TPM3, TPPP, TPRG1L, TPRKB, TRABD, TRAF6, TRAK1, TRAM2, TRAPPC2L, TRARG1, TRAT1, TREX1, TRIAP1, TRIB3, TRIM29, TRIM3, TRIM36, TRIM44, TRIP10, TRMT2A, TRMT2B, TRPC4AP, TRPC7, TRPM4, TRPM5, TRPV6, TSC2, TSEN34, TSGA13, TSN, TSPAN17, TSPAN2, TSPAN6, TSPAN7, TTC19, TTC33, TTC36, TTC8, TTPAL, TUB, TUBA1B, TUBD1, TUBG1, TUFT1, TUSC2, TUT1, TWF2, TWSG1, TXNDC15, TXNDC5, TXNDC9, TYW1, UAP1L1, UBA1, UBA5, UBAC1, UBAC2, UBD, UBE2D3, UBE2E2, UBR7, UBTD1, UBTD2, UBXN6, UCK1, UCK2, UCP1, UFSP2, UGT2A3, ULK2, UNC13B, UNC45A, UPF3A, URB2, UROS, USE1, USH1C, USP33, USP38, USP39, USP44, UTP11, UVRAG, VAMP5, VAT1, VAV1, VCPIP1, VDR, VEGFD, VMP1, VPREB1, VPS16, VPS26A, VPS26C, VPS28, VPS4A, VPS50, VPS53, VRK3, VWA5A, VWDE, WBP11, WBP4, WDFY3, WDR13, WDR31, WEE2, WFS1, WHRN, WIPF1, WIPI1, WNK4, WNT6, WWC1, WWOX, WWP1, WWP2, XBP1, XK, XKR7, XPA, XPNPEP2, XPR1, YIPF1, YIPF5, YIPF6, YME1L1, YWHAB, YWHAH, ZBTB9, ZC3H12A, ZCCHC8, ZCRB1, ZDHHC12, ZDHHC24, ZDHHC3, ZDHHC9, ZFAND2B, ZFC3H1, ZFHX2, ZFP69, ZFYVE19, ZFYVE21, ZFYVE27, ZGPAT, ZMAT4, ZNF219, ZNG1A, ZRANB2, ZXDC
Column: 41467_2019_13180_MOESM4_ESM.xlsx-Sheet1-Suppementary_Data_1_Genes_differentially_expressed_in_IECs_of_Hdac3IKO_mice
Caption: of the intestinal epithelium (Fig. 3a). This included 878 genes that are upregulated and **1**  Supplementary Data 1

Paper: PMC6876593
